Paper: PMC7698184
Gene lists read by software from the paper's tables and supplementary files (Rummagene). Names were converted to human gene symbols, whatever the organism studied; row order is not kept.

Column: ijms-21-08530.nxml--Gene
Caption: used for quantitative real-time polymerase chain reaction (RT-PCR) of target genes are shown in **Table 1**  Primer sequences used in this studyACVR2aADCY4ADCY6AKT1AKT2AKT3ALPBMP2EHMT1GAPDHIRS1MAPK8NOX1mTORPRKAA2PRKAB2PRKAG2PRKCb-sPRKCb-lRAC1RAGERUNX2SMAD4SMAD6SESN1SOD2VEGFA
Genes (21): ADCY4, ADCY6, AKT1, AKT2, AKT3, BMP2, EHMT1, GAPDH, IRS1, MAPK8, NOX1, PRKAA2, PRKAB2, PRKAG2, RAC1, RUNX2, SESN1, SMAD4, SMAD6, SOD2, VEGFA
